Paper: PMC12058511
Source: Rummagene, which extracts columns of genes from supplementary tables. Genes are given as human symbols even where the study used another organism, and not in the table's order.

Column: 41586_2025_8724_MOESM18_ESM.xlsx-Extended_data_Fig_2e-Extended_data_Fig_2e
Genes (19): MIEN1 CKLF CD82 NUCLEOLIN C4A C9 C2 C6 POLR3F PLAC8 C5 SUPT20H BBS9 POLR3H C3 C7 TBL1XR1 C12orf57 POLR3G
